Source: Rummagene, which extracts columns of genes from supplementary tables. Genes are given as human symbols even where the study used another organism, and not in the table's order.

Genes (47): GSK3B, PTGER1, CREB5, VLDLR, PTGER4, PDGFB, NTRK2, CREB3, CREBBP, PLCB4, PLCG2, CREB1, WLS, PLCD3, NOTCH4, PIK3CA, STAT3, MTOR, PLCB2, PLCD4, NTRK1, IGF1R, AKT2, PDGFC, NTRK3, AKT1S1, PDGFRA, PLCG1, PDGFD, PLCB3, NOTCH1, NOTCH2, CTNNB1, PLCD1, NOTCH3, PTGER2, PDGFRB, PLCB1, LRP8, AKT1, BDNF, DAB1, PTGER3, AKT3, NDUFS2, PDGFA, PIK3CB
Column: ADVS-13-e19889-s001.xlsx-Excel_Table_S1-Unnamed_3; ADVS-9999-e19889-s001.xlsx-Excel_Table_S1-Unnamed_3

Genes (67): VEGFA, IGF1, IL33, CHI3L1, SOX10, PLP1, EGFR, MAPK3, NGF, ASCL1, KDR, MAPT, ID4, RELN, SMO, CXCL1, HDAC1, SLC16A2, PTCH1, CSPG4, GSX2, MBP, EGR1, OLIG2, BMP2, RHOA, TNF, PCDH15, NKX2-2, MOG, JAG1, TUBB4A, BDNF, LINGO1, KLF9, APC, BMPR1A, FGFR2, MAG, ID2, BMPR2, GLI2, GALC, DAB1, NTF3, HDAC2, DNMT3A, IGFBP4, GPR17, CDKN1A, SERPINE2, MYRF, VLDLR, FGFR1, FGF2, SHH, BMP4, HNRNPA2B1, OLIG1, BMPR1B, EGF, PTGDR2, PDGFA, GLI3, PDGFRA, LRP8, MAPK1
Column: ADVS-13-e19889-s001.xlsx-Excel_Table_S4-Unnamed_4; ADVS-13-e19889-s001.xlsx-Excel_Table_S4-Unnamed_6; ADVS-9999-e19889-s001.xlsx-Excel_Table_S4-Unnamed_4; ADVS-9999-e19889-s001.xlsx-Excel_Table_S4-Unnamed_6

Paper: PMC13334671
